Source: Rummagene, which extracts columns of genes from supplementary tables. Genes are given as human symbols even where the study used another organism, and not in the table's order.

Genes (968): PRELP ARRB2 TIAM1 SLAMF7 UCP2 CR1 CD2 TAPBP KCNK13 TBXAS1 DPYSL3 ABCA7 PDGFRA CD48 MYB HLA-DPB1 PTX3 IGFBP2 JAK3 PTGDR CKB CCR8 NAGPA PALLD PKNOX2 SIPA1 ACSL5 OSM ASCL2 CD38 TNFAIP3 PMCH CTSW CCL18 TMEM45A AIM2 BMP1 HLA-DOB TSPAN2 TSHZ2 HPSE GCNT1 SPI1 TLR2 GATA6 IFI16 PYGO1 FCGBP CTSE SCG2 IL12B LILRA6 SERPINH1 TNC MICB UBTD1 CD5 PARP12 GNLY HIVEP3 CD83 GZMM GFI1 APOBEC3G GCH1 ZBED2 ITGA4 BCL2L14 ADAM28 TCF7 CNTN1 CYBRD1 HTR2B RIN3 IFI35 PTAFR ASGR2 TNFRSF1B PDCD1 P2RX7 HS3ST2 SH2D2A CD79A SDC3 ICAM3 TMSB4X HLA-DOA MAP3K8 CP ARHGAP4 ITGAX LPXN TCIRG1 LRRK1 PRAF2 VGLL3 CCL19 DOCK2 SIGLEC5 CTSB XCL1 LAP3 CASP4 ZBTB32 CHRDL1 GRK6 PSMB10 RUNX3 FHL3 PMAIP1 MAN2B1 ARPC1B ADAM19 RPS6KA4 CCN4 YIF1B SIRPB1 HTRA1 PYHIN1 IFI27 SMPD3 CNR2 NINJ1 RGS16 POU2F2 SLC15A3 ATRNL1 EMILIN2 COL13A1 CASP1 STAT4 B4GALNT1 PYCARD HLA-DRA CASP5 PNOC ACTN1 FMO3 SP110 CDO1 MRC2 TDO2 PIK3CG RNASE2 ADAM8 MARCO TRAT1 MICAL1 CCR2 MSR1 MMP16 VSIG4 MFGE8 EVI2B DDR2 PLA2G5 TAPBPL CD1E PDCD1LG2 KLRD1 CD6 LOXL2 LILRA2 OXTR MDFI ACTA2 CXCL9 ITGB7 F3 FPR1 FMNL1 CCL5 TNFAIP8 MNDA RGS1 CD14 HAS2 DES ADAM23 VPREB3 PPP2R2B SIGLEC8 CDH11 BTK NCR1 FAIM2 MICAL2 CD69 SDS PDZRN4 OASL ADAMDEC1 GPNMB MEFV IL16 FOXP3 LY86 TNFSF4 HLA-DQA1 CD22 IL2 RHOF CYRIB CORO2B LAT2 HLA-F PSTPIP2 ELAVL4 COL5A1 SOD3 FEZ1 CRYBB1 ATP10A PTPN6 IL18RAP NPTXR GZMK IL9R TWIST1 NTF3 CLDN11 CRLF1 TEAD3 CD300A CREB3L1 HLA-DQB2 ETV7 SPTB CEBPE COLEC12 TRAF1 IL18BP HLA-DPA1 P2RY13 PSTPIP1 DOCK10 IL15RA TPM4 TYROBP FGL2 SNAI2 SYNGR2 FST NUDT11 TM6SF1 PRKCD TRPM2 APOBEC3F CLEC5A PDE3B CNTNAP1 LCP1 SULF1 HTR7 SLC29A3 SELL CD28 AVEN ACTA1 UBASH3A PON3 RPGRIP1 THBS2 LILRB2 NT5DC2 FCHO1 CXCR6 FGR CCL25 DPT PRRX2 NCKAP1L MPP2 PTGS1 C14orf132 WNT4 KLHDC8A CFP WNT10B CD37 CHRNA6 ZAP70 CSF2RA CST3 SGCD FLNA DEF6 ANTXR1 LCK LAMP3 CRLF3 IL24 GALNT6 RBM38 SERPINE1 INPP5D COL5A2 CLSTN2 BTN2A2 TREM2 SLIT2 COL1A1 CFD FNBP1 COMP NFKBIE RFX5 RTN2 TAP2 DUSP10 LFNG AMPD1 HK3 STYK1 LTBP1 CORO2A CD99 PDLIM3 ELN ICOS MYH9 PLA2G2D LTBP2 TIMP2 C1QA PTGER4 S100A9 GLIPR1 PAX5 LMCD1 SVEP1 ABCD2 AKAP5 AEBP1 CD209 COL14A1 MMP11 PTPRC FN1 HLA-DMB CCR3 MAP1A NAGK HCK SCUBE3 HCLS1 TRAF2 PLEKHF1 KCND1 CSF1R HSPBAP1 MMP2 ART4 RET KCNA3 IL12A CD1C LCP2 FXYD5 LUM ATP8B4 HLA-A TBX21 EPHB2 GZMH FCER1A RGS4 CACNB3 ACP5 EMILIN1 BCAT1 CIITA CYSLTR2 MATK FSD1 CSK TMEM158 ALK COL1A2 CSF2RB TXK GPX1 ADAMTS12 CCL21 PLAAT4 CD1B PDE6G PTK2B SHC3 PRRX1 ST14 SLA SCRG1 CD80 APOL2 B2M BTN1A1 ACTG2 B3GALT2 SHC1 IL26 NEUROG3 FGF18 RIMS3 EFEMP1 PSMB8 CCL24 GPR31 ARPC4 GRIK2 BAG2 MS4A6A SLIT3 C2 GNA15 LILRA5 FKBP10 STARD5 ITK PTCRA LAMA2 CD19 RHOG MS4A4A IL10RA SLC1A3 PIK3R5 ASPN CD300C KCNN4 IL21R CHRNA1 GBP2 MFAP4 CNN2 ITGAM CTSS KLRC4 MYH11 PTPN22 LTB CD3D STAT1 SLC4A8 KRT36 GLI1 RNASE3 TAP1 P2RY6 C1QB DUSP2 CEBPA F2RL2 WNT1 PLCB2 DACT1 FBLN1 IL21 CST7 HSD17B6 DPEP3 LILRB1 SNAI1 FAP FCGR3B MYO9B SH2D1A ARHGAP25 TPM2 NELL2 DOK3 HLA-B WAS KCNMB1 CCRL2 SLC30A3 BAK1 STMN2 IGSF6 LAPTM5 GAS7 AMPD3 C7 HSPB7 TRAF5 ECM1 DPEP2 TOR3A PCDH7 RHBDF2 CCR1 ISG15 TAGLN CYB5R2 SELPLG ALOX15B TNNI2 MYOZ2 CD53 TNFSF9 TNFRSF11A SIGLEC1 CCL22 GCAT RAMP1 CD244 HMOX1 LAG3 NKG7 ELAPOR1 TGM2 SAMSN1 OLFML1 MAP4K1 ZBP1 SLAMF8 HAMP TREM1 LSP1 SEMA7A PLAUR ALDH1A3 CD52 PIM2 C3AR1 SDF2L1 SLCO2B1 CD96 S100A8 PRDM8 SPIB HLA-DMA IFNGR2 BDKRB2 FCER1G APOBEC3C SLAMF1 CAPG TMC6 GREM1 LHFPL2 CLEC7A P2RX1 CD72 CSF1 LYN ENTPD3 CCR4 C1QTNF1 CAPZB PKD2L1 CAPZA1 OSBPL3 STK10 ECM2 RYR1 EBI3 INHBA ITGB1BP2 ATF7IP2 ITGA5 C11orf21 SIT1 CNN1 NFE2L3 CORO1B LILRB3 COL6A3 NPFFR1 CYBA NEFH SECTM1 ACTB INSL3 GNAS CCIN CORO7 GBP1 SPHK1 COL6A2 LILRA4 CD4 MYD88 GPR132 LYZ PTPN7 IL2RG IL18 NCR3 HTR2A CXCR3 OAZ1 POU3F1 LY75 KIF21B RUNX2 SSTR3 ZFPM2 ARPC3 HSPA6 LOXL1 IRF4 STAT2 CD180 PSD3 CLEC4A IFNG BCL11B APOL1 IL2RA CD86 TLR7 HLA-DQB1 CHST11 CYBB MATN3 ICAM1 ITGBL1 IGLL1 TRAF3IP3 PLEK TNIP3 TGFB3 PI15 UBE2L6 IL10 AP2S1 IFI6 S100B KYNU IL2RB DAPK2 TNFRSF8 COL16A1 MXRA8 SAMHD1 FGF7 SLC24A3 CXCL11 IRF1 GRAP2 MYL9 LY9 CLEC10A MYO1F CLEC11A HLA-C DUSP4 GPR65 FBLN5 THSD4 OLR1 EPB41 BTN3A3 DOK1 IL1B PTGDS POLD4 TRAM2 CSRP1 GZMA PARP8 GMIP MFAP5 PPIC GPSM3 CD3G KLRG1 DENND2D PFN1 RAB33A MGP BATF FBN1 GNAO1 TNFRSF13B MMP19 LTA PCOLCE TNFSF8 CORO1A CCL11 PLEKHA4 CRTAM PADI2 SIX1 HOXA11 NPC2 SCO2 CSF3R CLEC2D CLEC2B PIK3CD CCL4 ARID5A CCR5 ADCY7 BTN3A1 PLXNC1 SIDT1 TREML2 TLR8 HSD11B1 CCN2 NCF1 NINJ2 NCF4 TRPV2 SLC31A2 STK17B LY96 PHACTR1 CCR7 DBN1 REEP4 NTRK3 CXCR4 RAC2 CD163 TOX LGALS9 MX2 GAP43 XCR1 BIN2 BST2 GPC3 SIGLEC9 FUT7 NUP210 BLK MGAT1 IRF7 RNASE6 NCF2 HSPB6 PLAC8 CCL13 FCGR2B DNASE2B CD33 KLRB1 SLC6A6 DHRS9 CLEC4E SFRP1 DAPP1 KCNAB2 ITGAL EVL FCRL2 RGS10 GPR171 CXCL10 VCL PPP1R12B MEST ADAMTS3 CCDC81 LAIR1 RPS6KA1 CD74 CD3E PTGER1 GZMB LAX1 FLT3LG FCER2 DKK2 FLT3 MMP25 CTLA4 TNS4 C5AR1 CRELD2 SEMA4A IRF5 RGS19 CCL23 CD160 SRPX P2RY10 CD40LG NXN BDKRB1 APOL3 FZD10 F13A1 TLR6 ZDHHC18 APOL6 STAT5A OPRL1 ST8SIA1 CHFR EN1 GLT8D2 BTN3A2 SCG5 LMOD1 EPHA1 LRRN3 ALOX5AP ASGR1 SLC7A7 CPE TRAFD1 SERPINB9 FASLG FTL CD84 IRF8 TSPAN32 ALOX5 MFAP2 MXRA5 CORIN TCL1A LRRC15 DOK2 KCNJ5 DIO2 EFHD2 RTN1 IL15 VAV1 AIF1 POSTN DCN IL23A OGN LST1 IL1RN GEM LILRA1 PILRA GDF10 CEACAM4 SIRPG ST3GAL5 APOE VNN2 TMEM156 PRF1 UNC93B1 GPR68 CDK2AP1 ISLR IL12RB1 GAL3ST4 MAFB CKLF CXCL13 RGS2 PML MFNG FGF20 SLC11A1 TBC1D2 PAK3 PLXNA1 GSTM5 ITGAE SMARCD3 CX3CR1 IL17B ITGB2 STX11 TNFRSF9 EVI2A BIRC3 COL3A1 P2RX5 GAS1 SIGLEC7 IGF1 CMKLR1 FGD2 FCGR2A CLEC1B ZNF80 AOAH APOC1 TSPO CSTA VAMP5 SNTA1 CCDC69 CD247 NR1H3 WARS1 RASL11B COTL1 PLEKHO1 SLC43A3 CEACAM21 KIR2DL4 SFRP4 BMAL2 CD5L RCN3 DGKA FSCN1 CTSK PDLIM7 PDE1A DGKZ PSMB9 RASSF4 HLA-E TNF UTS2 CD226 PSD4 APBB1IP FKBP11 SOCS1 OLFML2B OMD COL6A1 LTBP4 PLA2G2A RBP1 FOLR2 KLRC3 LILRB5 CD7 TGFB1 JAKMIP2 SPN TNFRSF17 ISG20 IL7R S100A4 HLA-G SYK ADAMTS2 PTGIS PLA2G7 CHIT1 DDAH2 COL11A1 TLR1 NANS FCN1 LILRB4 LIMD2 ADRA2A OLFML3 MS4A1 NPL WFDC1 SH3BP1 ARHGAP22 AXL PGR BCL2A1 TASL GPR18 COL10A1 CTSZ RHOH GPR25 APOD SLC2A6 TUBB6 CCL8 CD8A
Column: JCLA-36-e24582-s001.xlsx-Sheet1-WGCNA
Caption: −963.55 and 3632.46, whereas that of stromal scores was between −1390.33 and 2247.83 (Table **S2**)  Table S2  Click here for additional data file

Paper: PMC9396193
